Paper: PMC9452562
Source: Rummagene, which extracts columns of genes from supplementary tables. Genes are given as human symbols even where the study used another organism, and not in the table's order.

Column: 41467_2022_32828_MOESM4_ESM.xlsx-Fig_2A_and_Table_S4-Unnamed_6
Genes (395): ABL1 ACVR1 AGO2 AKT1 AKT2 AKT3 ALK ALOX12B AMER1 ANKRD11 APC AR ARAF ARID1A ARID1B ARID2 ARID5B ASXL1 ASXL2 ATM ATR ATRX AURKA AURKB AXIN1 AXIN2 AXL BABAM1 BAP1 BARD1 BBC3 BCL2L1 BCL6 BCOR BIRC3 BMPR1A BRAF BRCA1 BRCA2 BRD4 BRIP1 CALR CARD11 CARM1 CBFB CBL CCND1 CCND2 CCND3 CCNQ CD274 CD79A CD79B CDC42 CDC73 CDH1 CDK12 CDK4 CDK6 CDKN1A CDKN1B CDKN2B CDKN2C CEBPA CHEK1 CHEK2 CIC COP1 CREBBP CRKL CRLF2 CSF1R CSF3R CTCF CTLA4 CUL3 CYLD CYSLTR2 DAXX DDR2 DICER1 DIS3 DNMT1 DNMT3A DNMT3B DOT1L DROSHA DUSP4 E2F3 EGFL7 EGFR EIF1AX ELF3 ELOC EP300 EPHA3 EPHA5 EPHA7 EPHB1 ERBB2 ERBB3 ERBB4 ERCC2 ERCC3 ERCC4 ERCC5 ERF ERG ERRFI1 ESR1 ETV1 ETV6 EZH1 EZH2 FANCA FANCC FAT1 FGF19 FGF3 FGF4 FGFR1 FGFR2 FGFR3 FGFR4 FH FLCN FLT1 FLT3 FLT4 FOXA1 FOXL2 FOXO1 FOXP1 FUBP1 FYN GATA1 GATA3 GLI1 GPS2 GRIN2A GTF2I H1-2 H2BC5 H3-3B H3-4 H3-5 H3C1 H3C10 H3C11 H3C12 H3C13 H3C14 H3C2 H3C3 H3C4 H3C6 H3C7 H3C8 HGF HLA-A HNF1A HOXB13 HRAS ICOSLG ID3 IDH2 IFNGR1 IGF1 IGF1R IGF2 IKBKE IKZF1 IL10 IL7R INHA INHBA INPP4A INPP4B INPPL1 INSR INSRR IRS1 IRS2 JAK1 JAK2 JAK3 JUN KDM5A KDM5C KDM6A KDR KEAP1 KIT KMT2A KMT2C KMT5A KRAS LATS1 LATS2 LMO1 LYN MAP2K2 MAP2K4 MAP3K1 MAP3K13 MAP3K14 MAPK1 MAPK3 MCL1 MDC1 MDM2 MDM4 MED12 MEF2B MEN1 MET MGA MITF MLH1 MPL MRE11 MSH2 MSH3 MSI2 MST1 MST1R MTOR MUTYH MYC MYCL MYCN MYD88 NBN NCOA3 NCOR1 NF1 NF2 NFE2L2 NFKBIA NKX2-1 NKX3-1 NOTCH1 NOTCH2 NOTCH3 NOTCH4 NRAS NSD1 NSD2 NSD3 NTHL1 NTRK1 NTRK2 NTRK3 NUP93 PAK1 PAK5 PALB2 PARP1 PAX5 PBRM1 PDCD1 PDGFRA PDGFRB PGR PHOX2B PIK3C2G PIK3C3 PIK3CA PIK3CB PIK3CD PIK3R1 PIK3R2 PIK3R3 PIM1 PLCG2 PLK2 PMS2 PNRC1 POLD1 POLE PPARG PPM1D PPP2R1A PPP4R2 PPP6C PRDM1 PRDM14 PREX2 PRKAR1A PRKCI PRKD1 PRKN PTCH1 PTEN PTPN11 PTPRD PTPRS PTPRT RAB35 RAC1 RAC2 RAD21 RAD51B RAD51C RAD51D RAD52 RAD54L RARA RASA1 RB1 RBM10 RECQL RECQL4 REL RET RHEB RHOA RICTOR RIT1 RNF43 ROS1 RPS6KA4 RPS6KB2 RPTOR RRAGC RTEL1 RUNX1 RXRA RYBP SDHA SDHAF2 SDHB SDHC SDHD SESN1 SESN2 SETD2 SH2B3 SHQ1 SLX4 SMAD2 SMAD3 SMAD4 SMARCA4 SMARCB1 SMARCD1 SMO SOCS1 SOX17 SOX9 SPEN SPOP SRC SRSF2 STAT3 STAT5A STAT5B STK11 STK40 SUFU SUZ12 SYK TAP1 TAP2 TBX3 TCF3 TCF7L2 TEK TENT5C TERT TET1 TET2 TGFBR1 TIMM8B TMPRSS2 TNFAIP3 TNFRSF14 TOP1 TP53 TP53BP1 TP63 TRAF2 TRAF7 TSC1 TSC2 TSHR UPF1 VEGFA WT1 WWTR1 XIAP XPO1 XRCC2 ZFHX3 ZRSR2

Column: 41467_2022_32828_MOESM4_ESM.xlsx-Fig_6A-Unnamed_6
Genes (89): AMER1 ANKRD11 AR ARAF ARID1A ARID1B ASXL1 ASXL2 ATRX AURKA BAP1 BCL2 BCOR BRCA1 BRCA2 BRD4 BTK CALR CCND2 CCNQ CDKN1B CDKN2B CYSLTR2 DIS3 DUSP4 EGFR ERRFI1 ESR1 ETV6 FANCA FLT4 FOXO1 FOXP1 GATA1 GATA3 GNAS H3-5 H3C10 H3C11 H3C12 H3C4 H3C6 H3C7 H3C8 HOXB13 IDH1 IFNGR1 IGF1R IKZF1 IRS2 KDM5C KDM6A KMT2D MAP3K14 MED12 MITF MST1 MST1R NCOA3 NKX3-1 PBRM1 PIK3C2G PLCG2 PMAIP1 PPP4R2 PTEN RB1 RBM10 RECQL RET RHOA RUNX1 RYBP SDHA SH2B3 SH2D1A SHQ1 SOS1 STAG2 STAT3 STAT5A STAT5B TERT TNFAIP3 TNFRSF14 TP53 VHL WT1 XIAP

Column: 41467_2022_32828_MOESM4_ESM.xlsx-Fig_S1C_and_S1D-Unnamed_1
Genes (49): BAD BAK1 BAX BCL2 BID BIK BIRC2 BIRC3 BIRC5 CCNA2 CCNB1 CCNB2 CCND1 CCND2 CCND3 CCNE1 CCNE2 CCNH CDC20 CDC25A CDK1 CDK10 CDK11A CDK2 CDK4 CDK5 CDK6 CDK7 CDK8 CDK9 CDKN1A CDKN1B CDKN2A CDKN2B E2F1 E2F2 E2F3 E2F4 FASLG FOXO1 HRK IGF1 MYC MYT1 RB1 RBL1 RBL2 TP53 WEE1
